Paper: PMC12715955 (part 1 of 3)
Source: Rummagene, which extracts columns of genes from supplementary tables. Genes are given as human symbols even where the study used another organism, and not in the table's order.

Column: 11689_2025_9644_MOESM9_ESM.xlsx-F1-HGNC_symbol
Genes (1149): ABCA4, ABCB10, ABCD3, ABL2, ACBD3, ACBD6, ACKR1, ACP6, ACTA1, ACTN2, ADAM15, ADAM30, ADAMTS4, ADAMTSL4, ADAR, ADCY10, ADIPOR1, ADORA1, ADORA3, ADSS2, AGL, AGT, AHCTF1, AHCYL1, AIDA, AIM2, AKNAD1, AKT3, ALDH9A1, ALG14, ALX3, AMIGO1, AMPD1, AMPD2, AMY1A, AMY1B, AMY1C, AMY2A, AMY2B, ANGEL2, ANGPTL1, ANKRD34A, ANKRD35, ANKRD45, ANP32E, ANXA9, AP4B1, APCS, APH1A, APOA2, APOBEC4, AQP10, ARF1, ARHGAP29, ARHGAP30, ARHGEF11, ARHGEF2, ARID4B, ARL8A, ARNT, ARPC5, ARV1, ASCL5, ASH1L, ASPM, ASTN1, ATF3, ATF6, ATP1A1, ATP1A2, ATP1A4, ATP1B1, ATP2B4, ATP5PB, ATP6V1G3, ATP8B2, ATXN7L2, AVPR1B, AXDND1, B3GALNT2, B3GALT2, B4GALT3, BATF3, BCAN, BCAR3, BCAS2, BCL2L15, BCL9, BECN2, BGLAP, BLACAT1, BLZF1, BNIPL, BOLA1, BPNT1, BRINP2, BRINP3, BROX, BTG2, C1orf105, C1orf115, C1orf116, C1orf162, C1orf198, C1orf202, C1orf21, C1orf226, C1orf35, C1orf53, C1orf54, C1orf56, C1orf74, C2CD4D, C4BPA, C4BPB, CA14, CACNA1E, CACNA1S, CACYBP, CADM3, CAMK1G, CAMSAP2, CAPN2, CAPN8, CAPN9, CAPZA1, CASQ1, CASQ2, CATSPERE, CCDC18, CCDC181, CCDC185, CCDC190, CCSAP, CCT3, CD101, CD160, CD1A, CD1B, CD1C, CD1D, CD1E, CD2, CD244, CD247, CD34, CD46, CD48, CD53, CD55, CD58, CD5L, CD84, CDC14A, CDC42BPA, CDC42SE1, CDC73, CDK18, CELF3, CELSR2, CENPF, CENPL, CEP170, CEP350, CEPT1, CERS2, CFAP126, CFAP141, CFAP276, CFAP45, CFH, CFHR1, CFHR2, CFHR3, CFHR4, CFHR5, CGN, CHD1L, CHI3L1, CHI3L2, CHIA, CHIT1, CHML, CHRM3, CHRNB2, CHTOP, CIART, CIMAP3, CKS1B, CLCC1, CLEC20A, CLK2, CNIH3, CNIH4, CNN3, CNST, CNTN2, COA6, COG2, COL11A1, COLGALT2, COP1, COPA, COQ8A, COX20, CR1, CR1L, CR2, CRABP2, CRB1, CRCT1, CREB3L4, CREG1, CRNN, CRP, CRTC2, CRYZL2P-SEC16B, CSDE1, CSF1, CSRP1, CTSE, CTSK, CTSS, CTTNBP2NL, CTXND2, CYB561D1, CYB5R1, DAP3, DARS2, DBT, DCAF6, DCAF8, DCLRE1B, DCST1, DCST2, DDR2, DDX20, DDX59, DEDD, DEGS1, DENND1B, DENND2C, DENND2D, DENND4B, DESI2, DHX9, DIPK1A, DISC1, DISP1, DNAH14, DNM3, DNTTIP2, DPH5, DPM3, DPT, DPYD, DR1, DRAM2, DRC8, DSTYK, DTL, DUSP10, DUSP12, DUSP23, DYRK3, ECM1, EDARADD, EDEM3, EEIG2, EFNA1, EFNA3, EFNA4, EGLN1, EIF2D, ELAPOR1, ELF3, ELK4, ENAH, ENSA, ENTREP3, EPHX1, EPRS1, EPS8L3, ERO1B, ESRRG, ETNK2, ETV3, ETV3L, EXO1, EXOC8, EXTL2, F11R, F13B, F3, F5, FAM163A, FAM177B, FAM20B, FAM78B, FAM89A, FASLG, FBXO28, FCAMR, FCER1A, FCER1G, FCGR1A, FCGR2A, FCGR2B, FCGR2C, FCGR3A, FCGR3B, FCMR, FCRL1, FCRL2, FCRL3, FCRL4, FCRL5, FCRL6, FCRLA, FCRLB, FDPS, FH, FIRRM, FLAD1, FLG, FLG2, FLVCR1, FMN2, FMO1, FMO2, FMO3, FMO4, FMO5, FMOD, FNBP1L, FNDC7, FRRS1, FSAF1, G0S2, GABPB2, GALNT2, GARIN4, GATAD2B, GBA1, GCLM, GCSAML, GDAP2, GGPS1, GJA5, GJA8, GJC2, GLMP, GLRX2, GLUL, GNAI3, GNAT2, GNG4, GNPAT, GOLPH3L, GOLT1A, GON4L, GORAB, GPA33, GPATCH2, GPATCH4, GPHRA, GPHRB, GPR137B, GPR161, GPR25, GPR37L1, GPR52, GPR61, GPR88, GPSM2, GREM2, GSTM1, GSTM2, GSTM3, GSTM4, GSTM5, GUK1, H2AC18, H2AC19, H2AC20, H2AC21, H2AC25, H2BC18, H2BC21, H2BC26, H3-3A, H3-4, H3-7, H3C13, H3C14, H3C15, H4C14, H4C15, HAO2, HAPLN2, HAX1, HCN3, HDGF, HEATR1, HENMT1, HHAT, HHIPL2, HIPK1, HJV, HLX, HMCN1, HMGCS2, HNRNPU, HORMAD1, HRNR, HSD11B1, HSD17B7, HSD3B1, HSD3B2, HSPA6, HYDIN, IARS2, IBA57, IER5, IFI16, IGFN1, IGSF3, IGSF8, IGSF9, IKBKE, IL10, IL19, IL20, IL24, IL6R, ILDR2, ILF2, INAVA, INKA2, INSRR, INTS3, INTS7, IPO9, IQGAP3, IRF2BP2, IRF6, ISG20L2, ITGA10, ITLN1, ITLN2, ITPKB, IVL, IVNS1ABP, JMJD4, JTB, KCNA10, KCNA2, KCNA3, KCNC4, KCND3, KCNH1, KCNJ10, KCNJ9, KCNK1, KCNK2, KCNN3, KCNT2, KCTD3, KDM5B, KHDC4, KIAA0040, KIAA1614, KIF14, KIF21B, KIF26B, KIFAP3, KIRREL1, KISS1, KLHDC8A, KLHDC9, KLHL12, KLHL20, KMO, KPLCE, KPRP, KRTCAP2, LAD1, LAMB3, LAMC1, LAMC2, LAMTOR2, LAMTOR5, LAX1, LBR, LCE1A, LCE1B, LCE1C, LCE1D, LCE1E, LCE1F, LCE2A, LCE2B, LCE2C, LCE2D, LCE3A, LCE3B, LCE3C, LCE3D, LCE3E, LCE4A, LCE5A, LCE6A, LCE7A, LEFTY1, LEFTY2, LELP1, LEMD1, LENEP, LGALS8, LGR6, LHX4, LHX9, LIN9, LINC02798, LINGO4, LIX1L, LMNA, LMOD1, LMX1A, LORICRIN, LPGAT1, LRIF1, LRIG2, LRRC39, LRRC52, LRRC71, LRRN2, LTAP1, LY9, LYPD8, LYPLAL1, LYSMD1, LYST, MAB21L3, MAEL, MAGI3, MAN1A2, MAP10, MAP1LC3C, MAP3K21, MAPKAPK2, MARK1, MCL1, MDM4, MEF2D, METTL13, METTL18, METTL25B, MEX3A, MGST3, MIA3, MINDY1, MIXL1, MLLT11, MNDA, MOV10, MPC2, MPZ, MPZL1, MR1, MROH9, MRPL24, MRPL55, MRPL9, MRPS14, MRPS21, MSTO1, MT1HL1, MTARC1, MTARC2, MTF2, MTMR11, MTR, MTX1, MUC1, MYBPH, MYBPHL, MYOC, MYOCOS, MYOG, NAV1, NAXE, NBPF10, NBPF11, NBPF12, NBPF14, NBPF15, NBPF19, NBPF20, NBPF26, NBPF4, NBPF6, NBPF8, NBPF9, NCF2, NCSTN, NDUFS2, NECTIN4, NEK2, NEK7, NENF, NES, NFASC, NGF, NHLH1, NHLH2, NIBAN1, NID1, NIT1, NLRP3, NME7, NMNAT2, NOS1AP, NOTCH2, NOTCH2NLA, NOTCH2NLB, NOTCH2NLC, NOTCH2NLR, NPHS2, NPL, NPR1, NR1I3, NR5A2, NRAS, NSL1, NTMT2, NTNG1, NTPCR, NTRK1, NUAK2, NUCKS1, NUDT17, NUDT4B, NUF2, NUP133, NUP210L, NUTF2P4, NVL, OAZ3, OBSCN, ODR4, OLFM3, OLFML2B, OLFML3, OPN3, OPTC, OR10J1, OR10J4, OR10J5, OR10K1, OR10K2, OR10R2, OR10T2, OR10X1, OR10Z1, OR11L1, OR13G1, OR14A16, OR14A2, OR14C36, OR14I1, OR14K1, OR14L1, OR1C1, OR2AJ1, OR2AK2, OR2B11, OR2C3, OR2G2, OR2G3, OR2G6, OR2L13, OR2L2, OR2L3, OR2L5, OR2L8, OR2M2, OR2M3, OR2M4, OR2M5, OR2M7, OR2T1, OR2T10, OR2T11, OR2T12, OR2T2, OR2T27, OR2T29, OR2T3, OR2T33, OR2T34, OR2T35, OR2T4, OR2T5, OR2T6, OR2T7, OR2T8, OR2W3, OR6F1, OR6K2, OR6K3, OR6K6, OR6N1, OR6N2, OR6P1, OR6Y1, OR9H1, OTUD7B, OVGP1, PACC1, PALMD, PAPPA2, PAQR6, PARP1, PBX1, PBXIP1, PCNX2, PCP4L1, PDC, PDE4DIP, PDZK1, PEA15, PEAR1, PEX11B, PEX19, PFDN2, PFKFB2, PGBD2, PGBD5, PGLYRP3, PGLYRP4, PHGDH, PHLDA3, PHTF1, PI4KB, PIAS3, PIGC, PIGM, PIGR, PIK3C2B, PIP5K1A, PKLR, PKP1, PLA2G4A, PLD5, PLEKHA6, PLEKHO1, PLPPR4, PLPPR5, PLXNA2, PM20D1, PMF1, PMF1-BGLAP, PMVK, POGK, POGZ, POLR3C, POLR3GL, POU2F1, POU5F1B, PPFIA4, PPIAL4A, PPIAL4C, PPIAL4D, PPIAL4E, PPIAL4F, PPIAL4G, PPIAL4H, PPM1J, PPOX, PPP1R12B, PPP1R15B, PPP2R5A, PRCC, PRDX6, PRELP, PRG4, PRKAB2, PRMT6, PROK1, PROX1, PRPF3, PRPF38B, PRR9, PRRC2C, PRRX1, PRSS38, PRUNE1, PSEN2, PSMA5, PSMB4, PSMD4, PSRC1, PTBP2, PTGFRN, PTGS2, PTPN14, PTPN22, PTPN7, PTPRC, PYCR2, PYDC5, PYGO2, PYHIN1, QSOX1, RAB13, RAB25, RAB29, RAB3GAP2, RAB4A, RAB7B, RABGAP1L, RABIF, RALGPS2, RAP1A, RASAL2, RASSF5, RBBP5, RBM15, RBM34, RBM8A, RC3H1, RCOR3, RCSD1, RD3, REG4, REN, RFX5, RGL1, RGS1, RGS13, RGS16, RGS18, RGS2, RGS21, RGS4, RGS5, RGS7, RGS8, RGSL1, RHBG, RHEX, RHOC, RHOU, RIIAD1, RIT1, RNASEL, RNF115, RNF187, RNF2, RNPC3, RNPEP, RO60, RORC, RPL5, RPRD2, RPS27, RPS6KC1, RPTN, RRP15, RSBN1, RTCA, RUMY1, RUMY2, RUMY3, RUMY4, RUSC1, RWDD3, RXFP4, RXRG, RYR2, S100A1, S100A10, S100A11, S100A12, S100A13, S100A14, S100A16, S100A2, S100A3, S100A4, S100A5, S100A6, S100A7, S100A7A, S100A8, S100A9, S1PR1, SARS1, SASS6, SCAMP3, SCCPDH, SCNM1, SCYL3, SDCCAG8, SDE2, SDHC, SEC16B, SEC22B, SELE, SELENBP1, SELL, SELP, SEMA4A, SEMA6C, SERPINC1, SERTAD4, SETDB1, SF3B4, SFT2D2, SH2D1B, SH2D2A, SH3BP5L, SHC1, SHCBP1L, SHE, SHISA4, SIKE1, SIPA1L2, SLAMF1, SLAMF6, SLAMF7, SLAMF8, SLAMF9, SLC16A1, SLC16A4, SLC19A2, SLC22A15, SLC25A24, SLC25A44, SLC26A9, SLC27A3, SLC30A1, SLC30A10, SLC30A7, SLC35A3, SLC35F3, SLC39A1, SLC41A1, SLC44A3, SLC45A3, SLC50A1, SLC60A1, SLC6A17, SLC71A1, SLC9C2, SMCP, SMG5, SMG7, SMIM42, SMYD2, SMYD3, SNAP47, SNAPIN, SNRPE, SNX27, SNX7, SOAT1, SORT1, SOX13, SPAG17, SPATA17, SPATA45, SPATA46, SPMIP3, SPRR1A, SPRR1B, SPRR2A, SPRR2B, SPRR2D, SPRR2E, SPRR2F, SPRR2G, SPRR3, SPRR4, SPRR5, SPRTN, SPTA1, SRGAP2, SRGAP2B, SRGAP2C, SRP9, SSR2, ST7L, STRIP1, STUM, STX6, STXBP3, STYXL2, SUCO, SUSD4, SV2A, SWT1, SYCP1, SYPL2, SYT11, SYT14, SYT2, SYT6, TADA1, TAF13, TAF1A, TAF5L, TAFA3, TAGLN2, TARBP1, TARS2, TATDN3, TBCE, TBX15, TBX19, TCHH, TCHHL1, TDRD10, TDRD5, TDRKH, TEDDM1, TENT5C, TEX35, TEX50, TFB2M, TGFB2, THBS3, THEM4, THEM5, TIMM17A, TIPE2, TIPRL, TLCD4, TLCD4-RWDD3, TLR5, TMCC2, TMCO1, TMED5, TMEM167B, TMEM183A, TMEM63A, TMEM79, TMEM81, TMEM9, TMIGD3, TMOD4, TNFSF18, TNFSF4, TNN, TNNI1, TNNT2, TNR, TOMM20, TOMM40L, TOR1AIP1, TOR1AIP2, TOR3A, TP53BP2, TPM3, TPR, TRAF3IP3, TRAF5, TRIM11, TRIM17, TRIM33, TRIM45, TRIM46, TRIM58, TRIM67, TRMT13, TRMT1L, TSACC, TSEN15, TSHB, TSNAX, TSPAN2, TSTD1, TTC13, TTC24, TTF2, TUFT1, TXNIP, UAP1, UBAP2L, UBE2Q1, UBE2T, UBL4B, UBQLN4, UCHL5, UCK2, UFC1, UHMK1, URB2, USF1, USH2A, USP21, UTP25, VAMP4, VANGL1, VANGL2, VASH2, VAV3, VCAM1, VHLL, VN1R5, VPS45, VPS72, VSIG8, VTCN1, WARS2, WDR26, WDR3, WDR47, WDR64, WDR77, WNT2B, WNT3A, WNT9A, XCL1, XCL2, XPR1, YOD1, YY1AP1, ZBED6, ZBTB18, ZBTB37, ZBTB41, ZBTB7B, ZC3H11A, ZC3H11B, ZNF124, ZNF281, ZNF496, ZNF648, ZNF669, ZNF670, ZNF672, ZNF678, ZNF687, ZNF692, ZNF695, ZNF697, ZP4

Column: 11689_2025_9644_MOESM9_ESM.xlsx-F5-HGNC_symbol
Genes (828): A1BG, ACP4, ACP7, ACTMAP, ACTN4, ADM5, AKT1S1, AKT2, ALDH16A1, ALKBH6, ANKRD27, AP2A1, AP2S1, APLP1, APOC1, APOC2, APOC4, APOE, ARHGAP33, ARHGAP35, ARHGEF1, ASPDH, ATF5, ATP1A3, ATP4A, AURKC, AXL, B3GNT8, B9D2, BAX, BBC3, BCAM, BCAT2, BCKDHA, BCL2L12, BCL3, BICRA, BLOC1S3, BLVRB, BRSK1, BSPH1, C19orf12, C19orf18, C19orf33, C19orf47, C19orf73, C19orf81, C19orf84, C19orf85, C5AR1, C5AR2, CA11, CABP5, CACNG6, CACNG7, CACNG8, CADM4, CALM3, CAPN12, CAPNS1, CARD8, CATSPERG, CBLC, CCDC106, CCDC61, CCDC8, CCDC9, CCDC97, CCER2, CCNE1, CCNP, CD177, CD22, CD33, CD37, CD79A, CDC42EP5, CEACAM1, CEACAM16, CEACAM18, CEACAM19, CEACAM20, CEACAM21, CEACAM3, CEACAM4, CEACAM5, CEACAM6, CEACAM7, CEACAM8, CEBPA, CEBPG, CEP89, CGB1, CGB2, CGB3, CGB5, CGB7, CGB8, CHMP2A, CHST8, CIC, CKM, CLASRP, CLC, CLDND2, CLEC11A, CLIP3, CLPTM1, CNFN, CNOT3, COQ8B, COX6B1, COX6B2, COX7A1, CPT1C, CRX, CTU1, CXCL17, CYP2A13, CYP2A6, CYP2A7, CYP2B6, CYP2F1, CYP2S1, CYTH2, DACT3, DBP, DEDD2, DHDH, DHX34, DKKL1, DLL3, DMAC2, DMKN, DMPK, DMRTC2, DMWD, DNAAF3, DPF1, DPRX, DPY19L3, DUXA, DYRK1B, ECH1, EDDM13, EGLN2, EHD2, EID2, EID2B, EIF3K, ELSPBP1, EMC10, EML2, EMP3, EPN1, EPS8L1, ERCC1, ERCC2, ERF, ERFL, ERICH4, ERVK3-1, ERVV-1, ERVV-2, ETFB, ETHE1, ETV2, EXOC3L2, EXOSC5, FAAP24, FAM187B, FBL, FBXO17, FBXO27, FBXO46, FCAR, FCGBP, FCGRT, FFAR1, FFAR2, FFAR3, FGF21, FIZ1, FKRP, FLT3LG, FOSB, FOXA3, FPR1, FPR2, FPR3, FTL, FUT1, FUT2, FUZ, FXYD1, FXYD3, FXYD5, FXYD7, GALP, GAPDHS, GARIN5A, GARIN5B, GARRE1, GEMIN7, GFY, GGN, GIPR, GMFG, GNG8, GP6, GPATCH1, GPI, GPR32, GPR4, GPR42, GRAMD1A, GRIK5, GRIN2D, GRWD1, GSK3A, GYS1, HAMP, HAS1, HAUS5, HCST, HIF3A, HIPK4, HNRNPL, HNRNPUL1, HPN, HRC, HSD17B14, HSPB6, HSPBP1, IFNL1, IFNL2, IFNL3, IFNL4, IGFL1, IGFL2, IGFL3, IGFL4, IGFLR1, IGLON5, IGSF23, IL11, IL4I1, INAFM1, IRF2BP1, IRF3, IRGC, IRGQ, ISOC2, ITPKC, IZUMO1, IZUMO2, JOSD2, KASH5, KCNA7, KCNC3, KCNJ14, KCNK6, KCNN4, KCTD15, KDELR1, KIR2DL1, KIR2DL3, KIR2DL4, KIR2DS4, KIR3DL1, KIR3DL2, KIR3DL3, KIRREL2, KLC3, KLK1, KLK10, KLK11, KLK12, KLK13, KLK14, KLK15, KLK2, KLK3, KLK4, KLK5, KLK6, KLK7, KLK8, KLK9, KMT2B, KMT5C, KPTN, KRTDAP, LAIR1, LAIR2, LENG1, LENG8, LENG9, LEUTX, LGALS13, LGALS14, LGALS16, LGALS4, LGALS7, LGALS7B, LGI4, LHB, LIG1, LILRA1, LILRA2, LILRA4, LILRA5, LILRA6, LILRB1, LILRB2, LILRB3, LILRB4, LILRB5, LIM2, LIN37, LIN7B, LIPE, LMTK3, LRFN1, LRFN3, LRP3, LRRC4B, LSM14A, LSR, LTBP4, LYPD3, LYPD4, LYPD5, MAG, MAMSTR, MAP3K10, MAP4K1, MARK4, MBOAT7, MED25, MED29, MEGF8, MEIOSIN, MEIS3, MIA, MRPS12, MYADM, MYBPC2, MYH14, MYPOP, MZF1, NANOS2, NAPA, NAPSA, NAT14, NCCRP1, NCR1, NDUFA3, NECTIN2, NFKBIB, NFKBID, NKG7, NKPD1, NLRP11, NLRP12, NLRP13, NLRP2, NLRP4, NLRP5, NLRP7, NLRP8, NLRP9, NOP53, NOSIP, NOVA2, NPAS1, NPHS1, NR1H2, NTF4, NTN5, NUCB1, NUDT19, NUMBL, NUP62, ODAD1, OPA3, OSCAR, OVOL3, PAF1, PAFAH1B3, PAK4, PDCD2L, PDCD5, PEG3, PEPD, PGLYRP1, PHLDB3, PIH1D1, PINLYP, PLA2G4C, PLAUR, PLD3, PLEKHA4, PLEKHF1, PLEKHG2, PMIS2, PNKP, PNMA8A, PNMA8B, PNMA8C, POLD1, POLR1G, POLR2I, POP4, POU2F2, PPFIA3, PPIAP59, PPM1N, PPP1R12C, PPP1R13L, PPP1R14A, PPP1R15A, PPP1R37, PPP2R1A, PPP5C, PPP6R1, PRKCG, PRKD2, PRMT1, PRODH2, PROSER3, PRPF31, PRR12, PRR19, PRRG2, PRX, PSENEN, PSG1, PSG11, PSG2, PSG3, PSG4, PSG5, PSG6, PSG7, PSG8, PSG9, PSMC4, PSMD8, PTGIR, PTH2, PTOV1, PTPRH, PVR, QPCTL, RAB4B, RABAC1, RASGRP4, RASIP1, RBM42, RCN3, RDH13, RELB, RFPL4A, RFPL4AL1, RGS9BP, RHPN2, RINL, RNF225, RPL13A, RPL18, RPL28, RPS11, RPS16, RPS19, RPS5, RPS9, RPSA2, RRAS, RSPH6A, RTN2, RUVBL2, RYR1, SACK1E, SAE1, SAMD4B, SARS2, SAXO3, SBK2, SBK3, SBSN, SCAF1, SCGB2B2, SCN1B, SDHAF1, SELENOV, SELENOW, SERTAD1, SERTAD3, SHANK1, SHISA7, SHKBP1, SIGLEC10, SIGLEC11, SIGLEC12, SIGLEC14, SIGLEC16, SIGLEC5, SIGLEC6, SIGLEC7, SIGLEC8, SIGLEC9, SIGLECL1, SIPA1L3, SIRT2, SIX5, SLC17A7, SLC1A5, SLC27A5, SLC6A16, SLC7A10, SLC7A9, SLC8A2, SMG9, SMIM17, SMIM47, SNRNP70, SNRPA, SNRPD2, SPACA4, SPACA6, SPHK2, SPIB, SPINT2, SPRED3, SPTBN4, SRRM5, SSC5D, STRN4, SULT2A1, SULT2B1, SUPT5H, SYCN, SYMPK, SYNE4, SYNGR4, SYT3, SYT5, TARM1, TBC1D17, TBCB, TDRD12, TEAD2, TEX101, TFPT, TGFB1, THAP8, TIMM50, TMC4, TMEM143, TMEM145, TMEM147, TMEM150B, TMEM160, TMEM190, TMEM238, TMEM86B, TMEM91, TNNI3, TNNT1, TOMM40, TPRX1, TPRX2, TRAPPC2B, TRAPPC6A, TRIM28, TRPM4, TSEN34, TSHZ3, TSKS, TSLIG3C, TTC9B, TTYH1, TULP2, TYROBP, U2AF1L4, U2AF2, UBA2, UBE2M, UBE2S, UPK1A, UQCRFS1, URI1, USF2, USP29, VASP, VN1R1, VN1R2, VN1R4, VRK3, VSIG10L, VSTM1, VSTM2B, WDR62, WDR87, WDR88, WTIP, XRCC1, YIF1B, ZBTB32, ZBTB45, ZC3H4, ZFP14, ZFP28, ZFP30, ZFP36, ZFP82, ZIK1, ZIM2, ZIM3, ZNF100, ZNF112, ZNF114, ZNF132, ZNF134, ZNF135, ZNF146, ZNF154, ZNF155, ZNF160, ZNF17, ZNF175, ZNF180, ZNF181, ZNF208, ZNF211, ZNF221, ZNF222, ZNF223, ZNF224, ZNF225, ZNF226, ZNF227, ZNF229, ZNF230, ZNF233, ZNF234, ZNF235, ZNF253, ZNF254, ZNF256, ZNF257, ZNF260, ZNF264, ZNF274, ZNF28, ZNF283, ZNF284, ZNF285, ZNF296, ZNF30, ZNF302, ZNF304, ZNF320, ZNF324, ZNF324B, ZNF329, ZNF331, ZNF345, ZNF347, ZNF350, ZNF382, ZNF383, ZNF404, ZNF415, ZNF416, ZNF417, ZNF418, ZNF419, ZNF420, ZNF428, ZNF429, ZNF43, ZNF430, ZNF431, ZNF432, ZNF444, ZNF446, ZNF45, ZNF460, ZNF461, ZNF468, ZNF470, ZNF470-DT, ZNF471, ZNF473, ZNF480, ZNF486, ZNF492, ZNF493, ZNF497, ZNF506, ZNF507, ZNF524, ZNF525, ZNF526, ZNF527, ZNF528, ZNF529, ZNF530, ZNF534, ZNF536, ZNF540, ZNF541, ZNF543, ZNF544, ZNF546, ZNF547, ZNF548, ZNF549, ZNF550, ZNF551, ZNF552, ZNF565, ZNF566, ZNF567, ZNF568, ZNF569, ZNF570, ZNF571, ZNF573, ZNF574, ZNF575, ZNF576, ZNF577, ZNF578, ZNF579, ZNF580, ZNF581, ZNF582, ZNF583, ZNF584, ZNF585A, ZNF585B, ZNF586, ZNF587, ZNF587B, ZNF599, ZNF600, ZNF606, ZNF607, ZNF610, ZNF611, ZNF613, ZNF614, ZNF615, ZNF616, ZNF626, ZNF628, ZNF649, ZNF66, ZNF665, ZNF667, ZNF671, ZNF675, ZNF676, ZNF677, ZNF681, ZNF682, ZNF701, ZNF708, ZNF71, ZNF714, ZNF723, ZNF724, ZNF726, ZNF728, ZNF729, ZNF730, ZNF737, ZNF738, ZNF749, ZNF761, ZNF765, ZNF766, ZNF772, ZNF773, ZNF776, ZNF780A, ZNF780B, ZNF784, ZNF787, ZNF790, ZNF792, ZNF793, ZNF8, ZNF805, ZNF808, ZNF813, ZNF814, ZNF816, ZNF816-ZNF321P, ZNF829, ZNF83, ZNF835, ZNF836, ZNF837, ZNF841, ZNF845, ZNF85, ZNF850, ZNF865, ZNF875, ZNF880, ZNF888, ZNF90, ZNF91, ZNF93, ZNF98, ZNF99, ZSCAN1, ZSCAN18, ZSCAN22, ZSCAN4, ZSCAN5A, ZSCAN5B, ZSCAN5C, ZSWIM9
